Paper: PMC11801453
Source: Rummagene, which extracts columns of genes from supplementary tables. Genes are given as human symbols even where the study used another organism, and not in the table's order.

Column: po-9-e2400556.nxml-TABLE_5-Patient_Characteristic
Genes (6): MYCN, NF1, CDKN2A, TP53, MET, MYOD1
